Paper: PMC11481344
Gene lists read by software from the paper's tables and supplementary files (Rummagene). Names were converted to human gene symbols, whatever the organism studied; row order is not kept.

Column: ADVS-11-2400370-s001.docx-0-Gene_Symbol
Genes (7): CXCL2, PTGS2, G0S2, EGR1, CDKN1A, LILRB4, COX17
